Gene lists read by software from the paper's tables and supplementary files (Rummagene). Names were converted to human gene symbols, whatever the organism studied; row order is not kept.

Genes (9): ATG16L1, ATG5, ATG7, RAB22A, RB1CC1, SAR1A, SDCBP, STING1, WIPI2
Column: 41422_2022_731_MOESM10_ESM.pdf-0-Genes
Caption: plasmids. Sequences of sgRNA used in this study are shown in Supplementary information, Table **S1**  Supplementary Table S1

Paper: PMC9715632
